Paper: PMC10711645 (part 2 of 2)
Source: Rummagene, which extracts columns of genes from supplementary tables. Genes are given as human symbols even where the study used another organism, and not in the table's order.

Column: CTM2-13-e1512-s002.xlsx-RIPSEQ7_summits_table-Unnamed_18
Caption: Supporting Information  Click here for additional data file
Genes (1508): ATG2A, ZCCHC2, ZACN, CLPB, PCDHGC3, IRF2BP2, MAP1B, PRICKLE2, GYS1, NSD1, RITA1, SH2B3, CRAT, ABR, KMT2D, CYB5R3, BRD10, TSC22D1, VAPA, TRIB3, AP4M1, CDC20, SOX12, HTT, SLCO4A1, ADCY3, ZBTB4, PHF12, MTSS2, MARK2, NACC2, SREBF2, MFN2, RXRA, ATXN2, FAT1, ZDHHC5, CCDC183, ST3GAL2, AHNAK, ZNF358, TGFB1, ELFN2, RNF26, MAML3, BAZ2A, SIRPB1, ATN1, BRPF3, TIPE1, PTPRA, LPIN2, BCL9L, DCBLD2, SERPINE1, SHISA5, PCDHGA2, DGKD, RUNX2, HAUS5, TNFAIP1, PRDM4, NDRG1, RC3H2, EGFR, ZNF394, NCAPD2, UBN1, SERPINA1, ZFP41, WDTC1, GATAD1, PSMB7, SEMA6A, MED13, PRKCSH, CCSER2, LGALS3BP, GPC1, SLC6A6, STK10, MYO19, MTHFR, LMTK2, CNOT1, PPP1R9B, VIM, EPN1, PSMD2, TFG, CHST3, CAMSAP1, LRRC59, SLC2A1, SLC41A1, IL18BP, NID2, SRF, SSBP3, NOTCH2, PAICS, POU3F3, MINK1, TAGLN2, BICRAL, ELF2, RAPGEF1, P4HB, BTBD2, CD68, LASP1, PTBP3, BRD2, ARID1A, KCNK3, RAB34, ORAI2, RAB7A, AMZ2, ARHGAP35, SIPA1, ZNF609, TEX261, MAST2, PPP1R26, EWSR1, SLC35E2B, RELA, MAPK1, AHDC1, SMARCC2, ETV6, TNS3, NUCB1, TBC1D9B, ERO1A, TEF, SLC9A1, RNF123, AMOTL2, SMAD3, CC2D1B, NUSAP1, LTBR, CTSB, NUFIP2, RAVER1, CDR2, GPR108, SLC38A10, RPL28, KIF18B, CFL1, MBNL2, SGPP2, SLC46A1, HDAC7, UBQLN4, TUG1, COL27A1, HAVCR1, FAM20C, GNAI2, SLC25A28, CHD3, CERS2, NLGN2, WBP1L, HGS, CDC42EP2, SRCAP, MACF1, NUP62, PPDPF, ARHGEF40, TMEM60, PPP4C, PDS5A, UBE2R2, SUPT5H, NAV2, ZBTB7A, DDX24, FSCN1, CRMP1, MFSD12, CUX1, PFN1, SSH1, CDC42EP1, HIVEP2, C1QL1, PLEC, AK6, DDOST, TNRC6C, ERC1, TMEM164, SHANK2, ZFR, SLC2A4RG, SF3A2, OAF, EHMT2, AFF1, KCTD17, PRPF40B, PCDHGA3, NT5DC2, MICAL3, PACS2, PHB2, NETO2, HDGF, TNFAIP2, CDC42EP4, MTCL2, GIT1, INO80D, LAMA3, PNPO, GALNT2, KIAA0930, KIAA1549, PCDHGA12, PCDHGB5, POLR2A, CHCHD3, SMC1A, S100A11, CEP72, TNFRSF1A, MAP3K11, RUNX1, ARF3, LARP1, SERPINH1, TBC1D14, DHCR7, MIDEAS, BLTP3A, KCNMA1, SCYL1, MGLL, TULP4, SALL1, SLC25A23, SLC1A5, TAF10, TMEM51, KDM6A, CDCP1, SNRNP70, BMPR2, ZNFX1, REV1, ARPC1B, HSF1, B4GALT2, SIPA1L2, SMG5, ARHGEF17, ZNF777, ARL2BP, SGMS2, SGTA, RBPMS, SCAF4, CELSR2, PCDH11X, AXL, SIN3A, UBTD2, TLE3, SUN2, EXOSC10, TRIM26, C1RL, PDXK, GLG1, POLR3H, KIAA1217, ATXN1, MVP, PUM1, RAB43, UPK2, ASXL1, TNRC6B, AKR1B1, PRKD2, SRRM1, DYNC1H1, NREP, SLC16A2, NPIPA1, EP400, RPSA, ZFHX3, KIFC1, SLC35C1, PCDHGA9, WNK1, SP2, AKNA, BHLHE41, LRP10, PRKAR2A, FBXO16, TCF7, MEGF8, PXN, SMG1, EXT1, ZNF496, PLEKHM2, ST3GAL1, TANC2, SLC6A8, B4GALT1, R3HDM2, SACK1D, NCOR2, NSD2, KIAA0040, SARM1, PKP4, PIP5K1C, TSC22D4, STK35, TRRAP, KPNA6, CDIPT, CELSR1, MAPK1IP1L, UBXN2B, CAPN15, ASCC2, SDC1, HASPIN, HMGA2, EP300, RNF213, DCAF11, CDK16, PTCH1, JADE2, KCMF1, HSPG2, FOXP4, CHSY1, TNFSF10, DMWD, PCDHGB3, PYCR1, ABLIM3, AFDN, C6orf62, TET3, PKD1, ANKS6, ARHGAP31, TCHP, KAT6B, FAM120A, ZBTB2, G2E3, OAS3, KARS1, NHERF1, DGKZ, ZFP36L2, PTPN23, COL6A3, CLDN1, PGAM1, DAPK1, JUN, PCDHGB1, TXNDC5, PCDHGB2, P3H4, RPS6KA2, MARCHF7, GPR107, KSR1, TRPS1, PKM, GLIS1, SETD1B, ZEB2, ARHGAP32, DCLRE1B, DAZAP2, RAC2, NR2F2, AHR, ANKHD1-EIF4EBP3, CDK13, RIPOR1, PROSER2, BLTP2, CLTA, FBXO41, PRR11, PML, SLC35E1, MRFAP1, CLIP2, LDLRAD2, RNF111, DAB2, USP31, BASP1, KDM6B, HPS4, ZNF384, MTPN, MAPKAPK2, PYGL, TAF6, RAD54L2, ZNF91, CIZ1, SMG7, SYNPO, AUP1, NPC1, APOBEC3C, LPP, CIC, CFLAR, ALMS1, SCAF1, SIRT2, FLNA, CDH13, PSKH1, POM121C, SBF1, YLPM1, CASC3, CORO7-PAM16, SRRM2, TPCN1, FXYD5, SDR39U1, SLC7A1, BHLHE40, NEK6, ZNF395, SIPA1L3, PER1, COLGALT1, VPS4A, FLOT2, IQSEC1, EGR1, LLGL1, MAN2B2, CCDC85B, MAP7D1, SIK3, KDM3B, ADIPOR1, SLC16A3, NRBP2, RPRD1B, R3HDM1, CDC42BPB, MAU2, DTX4, BTBD19, HOXA3, SZT2, KANSL1, MYH9, MTA1, GLIS2, TTYH3, LMNB2, ACSL3, AUTS2, MLEC, FOSL1, MMS19, RBCK1, KIRREL1, TMEM184B, PRRC2A, MED1, CSTB, BTBD7, C5orf15, MBOAT7, MIDN, BMP2K, PPP1R37, SEC24B, CRLS1, MYO1D, PGM2, IFIT3, IRAK3, PPP1R10, AJUBA, USP54, ANKRD11, BICD2, SH2B2, BRD3, TRIR, FMNL1, LRRC14, ANXA1, RALY, BEST1, CHPF, ZNF827, TRIO, SCAMP4, ZHX3, TP53BP2, ACIN1, SLX4, H6PD, PTPRD, ATF7IP, MAP3K1, CSNK1D, DOT1L, SMIM41, EHD2, TMEM127, CEBPD, ANXA11, SLAIN2, PI4KB, NCLN, RBM15B, DLGAP4, DNM2, ZCCHC24, SAP130, GOT1, MMP2, TNC, CPSF6, AAK1, MBD6, AFF4, EIF4G1, CCDC92, SLAMF8, JMJD1C, ARHGEF5, PHC1, TRIM56, GPRC5B, PLBD2, SIMC1, SF3A1, HMGA1, PCDHGA11, UBR4, MAP1S, DCTN1, CD151, PBX2, CCDC85C, SH3BP4, AKT2, AARS2, BCL2L1, BANF1, MCM7, TTL, RHBDF2, IGF2BP2, CTSA, LZTS2, SPRED2, TBC1D10B, WASF2, PLAG1, LDB1, KIF1C, USP3, NACC1, ZC3H7B, DROSHA, BICC1, EVC, OGDH, TMEM250, MEPCE, CES2, TIMP2, NIBAN2, TLE4, CYC1, MCM5, PRRC1, PCDHGA7, FOXJ3, MAML2, POM121, TEAD4, DRAP1, QRICH1, TRIOBP, SPC24, ARPIN, STXBP1, PRKCA, MTF1, DCP1A, ARID5B, ERRFI1, KMT2B, TESK1, BAG6, WIZ, TET2, TOX4, OSMR, LHFPL3, ARFRP1, ULK1, ANKRD52, SAFB2, MED13L, NFIB, CCNI, SACK1H, SLC5A2, KANK2, GTF3C2, SRGAP2, CORO7, CCDC6, USP5, PKN1, SNX32, SP4, TRIM14, ST6GALNAC6, EEIG1, RCC1, DIDO1, CAPRIN1, CD99L2, POLDIP3, ABI2, VARS1, INF2, SLC4A2, QARS1, CHST15, MYC, CYREN, PRELID1, WDR1, ZNF462, ACTB, NCDN, C1orf116, FOXK1, HIP1, SSRP1, BCL3, CAVIN1, FASN, TRIP6, AGFG1, HK1, ITGAE, GLIPR1, ZSWIM8, IRS1, MED16, ARPC2, SEPTIN2, TAB3, TMEM94, TMEM52B, ARID2, ZNF710, SCRN1, SHC1, SPEN, PROSER1, IRS2, CLUH, MED12, TUBA1C, SMTN, ZNF207, PCNX1, KREMEN1, NCKAP5L, DYRK1A, VAV2, TGIF1, CPNE2, MYBBP1A, FAM120AOS, ADGRL2, FSTL3, FOXJ2, ZC3H4, P3H2, TENM4, WAC, CRTAP, TSHZ1, RAI1, FOXP1, DDX54, SS18, PRPF8, TMEM91, ZNF865, KMT2A, NFYA, GPATCH8, PEG10, DENND2B, ARL4C, FPGS, AKT1S1, PPP2R1A, ZBED1, SAMD4B, LRP5, ATP6V0C, MFHAS1, TUBGCP4, RAB5C, TTF2, GATAD2A, DNAJC5, METRN, ZBTB45, EDF1, BUD13, TLN1, SLF2, MBD2, PHACTR4, RBBP6, ILRUN, KMT2C, RGP1, XPO6, PAX8, LRCH4, SGSM2, TAOK3, RYBP, PRR12, ADGRG1, DVL3, PYCR2, PYGB, ENAH, NCOA6, ZNF680, EPAS1, EMP2, RIPK4, STIL, PEDS1, MUC1, NUDCD3, PROSER3, INTS5, PPAN, ADNP2, MRTFA, PTPN9, SLC25A39, TRAF7, HELZ, ARHGAP17, MARK4, PCDHGC4, NUMA1, GLIS3, ZC3H3, SSH3, RACK1, CBX6, ZHX2, CEP250, ZFHX4, PRRC2C, SOCS3, NUP98, ARHGDIA, AURKA, GPRIN1, POGZ, AGPAT3, IARS1, PDLIM7, PMEPA1, PPP6R1, COL4A2, BCLAF1, ATP1A1, TXLNA, PLXNB2, MICALL1, ANKHD1, ATG9A, ELK3, GNE, ASS1, NCOA3, ZNF148, MED29, GAS2L1, MYBL2, UQCC2, ANKRD33B, CHMP1A, TSC22D2, CARD10, IFITM3, NFE2L2, NFKBIZ, SEMA4B, CENPO, RANGAP1, ITGB5, TIGD5, GATD1, CD81, TGM2, ARAP3, ZMIZ1, ZNF598, ELOVL5, ABL1, HNRNPUL1, PALM2AKAP2, TUBB, LRRC8A, SKI, PRR14, FZR1, PIAS1, VEGFB, SUPT20H, MCM2, CPNE1, RCC1L, NUMBL, MTCH1, SEC24A, SLC35H1, MET, LMLN, ANKRD40, ELK4, SPTAN1, TTLL4, TOB2, ZBTB38, RARA, ARHGEF10L, TAPBP, ICMT, MED15, RBM33, MLLT10, SPNS2, MYADM, UBE2D2, RER1, PEX10, CREBBP, MAMLD1, FHOD3, FKBP10, ZNF516, RNF157, PPAN-P2RY11, ZSWIM4, VAC14, LRRC41, ABCA2, ITPK1, COASY, SART1, DPAGT1, CD72, DDX23, MSN, HEG1, MICAL2, ITGA3, FN1, UCHL1, TSPAN9, KDM4B, PPARA, EHD1, SATB2, SH3BP5L, VEGFA, IL4I1, MKI67, ZNF41, MYH10, ZFP36, C3, REXO1, MAGED1, TMEM259, FBXL19, MARVELD1, DGCR2, EFNB1, FAM222B, FGD1, ITGA5, RHOC, SP3, ZNF646, SND1, CHERP, ARHGEF18, NFAT5, CD44, ENTREP3, NAA60, TNRC6A, TSPAN14, VAT1, ITPR3, TRIP10, CDK12, ACTN1, DHCR24, KPNB1, SNAPC4, USF3, RUSF1, BCL6, DHRSX, CXCR5, RAB6D, ADH5, TCF12, HIPK1, DFFA, YTHDF2, ATP13A2, PEDS1-UBE2V1, CKS2, SPINDOC, RTL8A, ZNF213, ZBTB7B, FTH1, FADS2, SMPD4, LUZP1, ZNF714, ACTG1, ATXN2L, TAF9, WWTR1, KIFC3, GBF1, CNOT3, NF2, BRD4, PTGER2, KLF5, ECE1, LOXL2, SCAF11, RB1CC1, SORBS3, SNX33, CAPN1, SETD5, PLP2, CTDSP1, MLF2, MLLT3, RPRD2, GRINA, MGAT5, AMIGO2, PCBP1, BCL9, SEC31A, HCFC1, KIF24, PPRC1, MXD3, HNRNPUL2, PCDHGA10, ARHGAP23, LDLR, C14orf132, STAU1, EIF4G3, TMEM109, FBXL14, CEP170B, ELF4, AP2M1, EXOC7, CAPNS1, MON1B, PTPN12, NFKBIA, HUWE1, JARID2, GSE1, DCUN1D1, NAV1, PTPA, GANAB, SEC61A1, STAT6, EIF2AK1, PACS1, CLU, MTCL1, APBB2, MED22, ARPIN-AP3S2, DAG1, RAB11FIP3, ZMIZ2, IQGAP3, SETD7, SEC16A, NHS, WASF3, REPIN1, AGAP3, DNM1, MYO9B, ARID1B, GNA11, PCNX3, ITFG2, VASN, SNAI2, PPARD, KMT2E, KIAA1958, GOLGA3, WDR6, NOL4L, GMEB2, LRRN4, NFATC3, CPSF1, MECP2, CPSF7, SPTBN1, MDC1, NIPBL, NELFB, FGFR1, CREB5, POLR1E, ZC3H18, PHLDB1, SMARCC1, KLF13, TMBIM1, LAMB3, AGTPBP1, STK24, DBNL, PTPN14, PLEKHG2, ARRB1, APMAP, LATS1, EMSY, OVCA2, TTLL12, CBX4, NRSN2, TBX15, ACO2, MBD3, UBAP1, SIGMAR1, IER3, TCOF1, AGPAT1, CARM1, FOXM1, RUSC2, RAB8A, NFIC, LAPTM4A, FIGN, GTF3C1, ZNF526, LDHA, FNDC3B, SP1, TMEM131, STK25, GMPPB, RTL8B, FLG, TOM1L2, ZDHHC8, AP3D1, SUFU, PLK1, FOXO3, BCOR, CSF1, APC2, PAG1, UBFD1, TSC2, RANBP10, UBTF, APCDD1L, RTN4, HIVEP1, QKI, ST6GALNAC4, MRTFB, GOLGA2, SYTL3, SELENON, RFX7, PCNX4, FLNC, FOXK2, VPS53, LGALS3, ADGRE5, FMNL3, TRIM8, CDKL5, CHD7, COMT, UBE2O, DUSP1, CABIN1, VPS39, TP53BP1, TSHZ3, CHTF8, CRYBG1, SHROOM4, ATXN1L, MYO10, AGRN, MBNL1, VCAN, ZNF503, TOR4A, TMEM123, SMARCA4, FAM89B, ASAP1, SPATS2L, PPP1R18, BCAR1, AMPD2, ATXN7, PCGF2, KHSRP, ZNF608, TUBB3, CASKIN2, HECTD3, PUM2, ZNF628, TXNDC12, PIGT, NTNG1, NCOA2, FAM219A, BCR, PABPC3, MCFD2, SIRPA, RAB1B, PLCD3, TBC1D16, NUP214, RTL8C, SRC, SCRIB, ADORA1, ACD, PHRF1, PAXIP1, SF1, POLR1A, CA12, TMEM214, AP2B1, TCF20, PPP2R5D, GIT2, NDUFAF3, CNKSR3, ILK, PCLO, LONP1, RTL6, SNRNP200, PRDX5, HDLBP, SEC24C, INTS1, YTHDF3, MLLT6, TCERG1, NPRL3, PIEZO1, FBRS, MLLT1, SH3RF2, WASF1, COL9A2, LIN54, FUS, ENTREP2, BNC2, SCNN1A, ALG3, GATAD2B, RAB11FIP5, KIAA2013, MXRA7, SERINC2, MAP3K14, CBLL1, MLXIP, ARHGAP1, PPP1R11, PDLIM5, AP1B1, RNF216, MGAT1, ZSWIM1, PABPC1, SAPCD2, MYRF, FOSL2, THRA, SH3PXD2B, PCDHGB7, PHLDA1, FGFRL1, TRIM28, CLPTM1, WBP2, WIPF2, NDST1, HSPA1B, MAML1, ANKRD13B, TMEM178B, EEF1A2, ZCCHC14, TUT4, CHD9, SFPQ, FAM234A, DENND4B, PTPRF, WWC3, GRAMD1A, AMZ1, ZYX, PLEKHA6, TGOLN2, ZDHHC12, PNKD, AHNAK2, CEP83, INCENP, UBAP2L, CTDSP2, SH3BP2, ZNF318, ZNF254, TUBG1, ACOT7, HSPH1, FAM193A, CRCP, CTSD, A4GALT, GTF2A1, TONSL, CCDC57, GORASP2, MARCKS, CITED2, ZNF106, IRAK1, NDRG3, NPTXR, EEF2, HYOU1, SNX9, ETS1, TMEM97, PCDHGC5, RALGDS, LAMA5, BPTF, DLC1, HERPUD2, IRF2BPL, CABLES2, TAB2, TNS1, MPRIP, CHD8, TSKU, PIAS2, SEMA5A, GOLGA7, PTBP1, KHNYN, LZTR1, PLLP, EFHD2, SEC14L6, COL7A1, MEF2D, CUEDC1, PIK3R2, SERTAD2, MNT, PAX2, WWP2, CRTC3, LTBP3, SEC24D, SETD1A, JUNB, RNF4, YEATS2, EIF4H, FTL, SNAI1, NSD3, SHB, MKNK2, RAB35, TUBA1B, PCDHGA5, ARHGAP21, MAP3K21, SYNJ2, HS6ST1, PHC3, PLAGL1, DESI1, PLOD1, PLCB3, HPS6, NCOR1, TFAP2A, TEKTIP1, PCBP2, TPI1, ATAD3B, ZNF592, KIAA1143, NUP188, NFIX, H2AX, ZNF716, ISY1-RAB43, KIAA1671, SENP3, SH3PXD2A, GNG5B, RAPH1, PFKFB4, SEPTIN9, ZNF319, RPL8, SDC3, SEC23IP, ILF3, CRTC2, PCDHGA4, RESF1, NPIPB5, TRIB1, PCDHGA1, NHSL3, ARHGEF11, IRX5, ELOVL1, TRAK2, SBNO2, MTOR, C11orf24, JCAD, SAMD1, RERE, MAP4K4, MAVS, ZBTB20, SLC43A3, SEPTIN8, SLC7A5, TCF3, CNOT12, CDR2L, HIPK3, CCNK, EIF3L, SASH1, HIPK2, STK40, GPR137, ACLY, EIF1AD, VCP, GPX3, CALM3, PHC2, MAP4, RBM12, FAM193B, QSER1, HDGFL2, LDOC1, TICAM1, ADAR, DLG5, TRAM2, ZNF142, GLI3, MGAT4B, CNOT4, CXXC5, ZMYM3, SLC35F1, ANKRD17, CLCN7, KLF12, KIF3C, FIP1L1, TMEM248, TNS2, PHF19, SCD, PEA15, ZFP36L1, CBR1, PTMS, ZC3H12C, BRINP1, LRRC24, TNRC18, APOL6, MAP3K9, TRIM25, GNA12, TJP1, KDM5C, PRCC, FHL1, WASL, CDYL, KRT80, MAZ, MPHOSPH9, STAC, DPH1, TNFRSF12A, TFDP2, MAP2K7, TRNP1, ACTN4, CD276, MYO1C, DVL1, PPP1CA, TNIP1, ADAM9, MSL1, INPPL1, FLII, CCAR1, RC3H1, CLCF1, GNAS

Column: CTM2-13-e1512-s002.xlsx-RIPSEQ7_summits_table-Unnamed_19
Caption: Supporting Information  Click here for additional data file
Genes (1514): KCTD17, ZC3H3, AMOTL2, DFFA, CYREN, TXLNA, CRYBG1, HNRNPUL1, PIAS1, MBD2, RAB5C, CD99L2, DCBLD2, TIGD5, ZNF680, AARS2, SOCS3, ZC3H4, NHERF1, ZNF213, CSNK1D, FOXJ2, ZNF462, GANAB, AAK1, GNE, CDC42EP2, RTL6, CDH13, PCDHGA2, KIAA0930, ALG3, SDC3, PAG1, ACTG1, NRBP2, STAT6, CDIPT, PHRF1, NFATC3, GNAI2, RBCK1, SMC1A, BANF1, ARHGEF11, PHB2, APMAP, FLOT2, PCDHGB7, OAS3, ARHGEF18, H2AX, PRR11, LRCH4, ARHGAP17, SNAPC4, PKM, SEC24A, CABLES2, SEC23IP, FIGN, DMWD, SIGMAR1, ULK1, BCL6, MTPN, SEMA5A, ITGAE, MAP2K7, MAML3, TRIO, RESF1, PRRC2C, ILF3, SERPINH1, MED22, DTX4, SLC35F1, SRRM1, APOBEC3C, NFKBIA, GMPPB, TXNDC12, HIPK1, MDC1, ARID1B, TRIM26, PLK1, NFIC, NUMBL, CAMSAP1, TNC, KPNB1, OAF, PPP2R5D, ISY1-RAB43, MBNL2, AP2B1, ZNF526, SLC2A4RG, SF1, ZNF609, ERRFI1, PCDHGC3, ATXN7, A4GALT, LONP1, SERPINA1, KIFC1, LAMA3, ZFP41, PTPN14, ZNF598, SHROOM4, ZNF516, CBX4, TMEM164, KMT2C, MON1B, TICAM1, HDAC7, KMT2E, POM121C, ARHGAP35, SP3, SH3PXD2B, NPRL3, GOLGA3, SYTL3, RNF123, FTL, MCM5, C14orf132, ITGB5, WASF1, TMEM248, LRRC14, ICMT, MRTFA, ZC3H7B, MAVS, PAX2, ATG9A, FOSL1, TOM1L2, AHNAK2, ARL4C, SLC25A39, SLC35E2B, CLCN7, NUMA1, CITED2, VPS4A, CRCP, APC2, FHOD3, UBAP2L, CCNI, ZNF865, SLC35C1, GRAMD1A, INCENP, COL7A1, ST6GALNAC4, FAM222B, UBTF, PROSER3, SND1, MEPCE, PLBD2, KARS1, LRRC8A, SETD1A, ADGRL2, SART1, CCAR1, ITGA5, ARHGEF17, CAPRIN1, IQGAP3, VEGFB, MGAT1, KLF5, KIAA1549, BASP1, CNOT1, TNFSF10, ZBTB20, TUBA1C, FGFRL1, FHL1, POLR1A, BAZ2A, VAC14, MCM7, TSC22D2, NUCB1, PYGB, DLGAP4, ZNF777, AFDN, EHD2, HEG1, NF2, TUBGCP4, SBNO2, SHB, DVL1, POLR2A, SLC25A28, SFPQ, ELF2, SEC24B, METRN, MARVELD1, ATXN1L, CHD8, EXT1, TRIB1, NPC1, CD276, MINK1, TUBA1B, KANSL1, MMP2, ARID5B, PCDH11X, FOXJ3, ANKRD33B, MLLT3, RBM15B, MLXIP, WASL, ANKRD52, NACC1, PNKD, WWTR1, FAM219A, SSH3, DCTN1, LPIN2, PTPN9, NUP188, MYO19, MTHFR, DCAF11, TNRC18, INO80D, NHS, POLDIP3, DLG5, MBD6, PCBP1, MLEC, SRGAP2, TNRC6B, ST6GALNAC6, HPS6, TPI1, PCDHGC4, PROSER2, NCDN, ASCC2, MYRF, SIK3, ABR, TCF3, CABIN1, BPTF, IRAK3, RPRD2, UBR4, PLAG1, SCAF11, BCLAF1, TRIB3, MYO1D, TULP4, PTCH1, LTBP3, NFIB, SCAMP4, WDR6, MIDEAS, CEP83, RNF216, EPAS1, LMLN, TCF20, AP3D1, AKNA, GAS2L1, SPINDOC, FAM89B, PCDHGA4, SLC16A3, ELK3, BRPF3, EHD1, ELF4, SAPCD2, HK1, PCDHGA3, KPNA6, IRAK1, IRS2, CDKL5, NHSL3, PRR12, MYBBP1A, INF2, UPK2, PCNX3, EEF1A2, VAPA, HMGA1, MT-ND1, SSRP1, TTF2, COL6A3, PALM2AKAP2, VAV2, IRF2BP2, ZNF628, EEIG1, RHOC, ADIPOR1, RELA, YEATS2, PEDS1-UBE2V1, ELOVL5, GPC1, TNFAIP2, STXBP1, ADORA1, NAV2, MAP1B, GPRIN1, NID2, PCDHGA12, MTCH1, PIEZO1, LMTK2, MPRIP, CTDSP1, USF3, PBX2, NFYA, CPNE1, TTLL4, TENM4, SALL1, NFE2L2, TESK1, KCNK3, GNAS, RIPK4, DOT1L, POLR3H, CXXC5, TRRAP, CYB5R3, MFSD12, ARL2BP, SMG7, UBN1, MLLT1, NAV1, SLC35A4, UBTD2, CHERP, ZFP36, PTPRA, SH3BP4, REPIN1, QRICH1, GATAD1, TOX4, TONSL, SUPT20H, TXNDC5, UBE2D2, DLC1, CBR1, INPPL1, PUM1, ELFN2, CLDN1, FOXK2, PUM2, ACTN4, ARHGAP31, ARHGDIA, ACO2, RBBP6, ZMIZ1, MBD3, GORASP2, PI4KB, FAM120AOS, FBXL19, TUBB, RNF26, KMT2A, PPP1CA, WWC3, KREMEN1, NCLN, HS6ST1, EHMT2, PRRC1, ZSWIM8, PTGER2, DNAJC5, MAPK1IP1L, MAPKAPK2, PCDHGC5, AFF4, GPR137, MAP7D1, SLC16A2, TSC2, RAB11FIP5, LARP1, RAPH1, JARID2, MYO10, TAF9, CHTF8, DHRSX, DHCR7, PHC3, SHC1, CRTC3, MRTFB, C3, ASS1, PAX8, PHLDB1, LDLRAD2, CDR2, SUN2, KAT6B, ANKRD13B, AURKA, WDR1, SNX33, RALGDS, CDK12, HOXA3, STIL, TGIF1, MYO1C, SMARCA4, GYS1, ATF7IP, YLPM1, SP1, SLAIN2, ZMIZ2, BTBD19, WBP2, AGTPBP1, SH3BP2, PYCR1, TRIP6, FAM193A, CDC42EP4, SGMS2, FAM120A, C1QL1, HASPIN, NPIPA1, SDC1, PDLIM7, TEAD4, PCBP2, ZHX3, SH3RF2, DDX24, GLIS2, MAP3K14, SLC1A5, KIFC3, TLE3, IER3, PPAN, TRAM2, CHSY1, EP400, LZTS2, PDXK, P4HB, CFLAR, NAA60, AGPAT3, RUNX1, MED12, MAML2, WWP2, ILK, PIP5K1C, CD44, GIT2, MAZ, PPP1R11, TRPS1, ST3GAL1, ELK4, SLC7A5, SMTN, MTF1, APBB2, CTDSP2, SLX4, DPH1, PCDHGB1, TNS2, MGLL, COL4A2, PCDHGA5, TNRC6C, NPIPB3, MED29, SCNN1A, HDGFL2, PTPA, ANKRD40, FUS, GALNT2, ZBED1, R3HDM2, ARPC1B, EMSY, CALM3, TRIM8, ZEB2, RTL8A, PROSER1, BUD13, ACSL3, PCDHGA9, CAPN15, CAPNS1, PHF19, CDK16, CDC20, TMEM214, SEMA6A, HDGF, ZNF142, TAGLN2, BAG6, SPRED2, NR2F2, TNS3, CLU, ARID2, C1orf116, ZC3H12C, MTCL1, PFN1, ARHGAP21, KIF24, MPHOSPH9, SLC2A1, RPL28, SETD1B, SNX9, MLF2, TMEM259, TP53BP2, SIPA1, DIDO1, RCC1L, ETS1, ITGA3, NIBAN2, RPRD1B, HYOU1, USP54, PTPN23, CHST3, PCGF2, ZACN, RFX7, HAVCR1, SLC9A1, RBM12, PYCR2, TUT4, BTBD2, EMP2, SIMC1, ZCCHC14, TSC22D4, SARM1, EEF2, TMEM97, ARHGEF40, MYO9B, ZNF608, AJUBA, FIP1L1, SERTAD2, SATB2, PTPRD, CARM1, IFIT3, ATAD3B, PLLP, TRNP1, RPS6KA2, TGOLN2, ATG2A, SGTA, SYNPO, TEX261, NDRG3, TNIP1, MFHAS1, LGALS3BP, VASN, POM121, FOXP4, ARHGAP32, NUSAP1, MSL1, SRC, ARHGEF5, MKI67, HELZ, DNM1, SCD, SMARCC1, POGZ, SEC24C, VPS39, ZNF592, SF3A2, TMEM131, MED13L, GBF1, MT-CO1, AHDC1, PGAM1, WIPF2, TOR4A, KIRREL1, FBXL14, FOXO3, ZFR, ARFRP1, CREB5, FKBP10, MET, GNA12, EIF4H, AP4M1, TCOF1, PLEKHG2, TMEM52B, MAML1, ARF3, RHBDF2, RITA1, NOL4L, MYADM, STK10, VIM, RERE, MAP1S, SREBF2, LAMB3, LZTR1, ATXN2, PPP1R9B, PKD1, WASF2, C11orf24, DUSP1, PCNX4, PHF12, PPARA, TMEM123, SCAF1, NCOA3, ARAP3, FSCN1, PGM2, BEST1, RAPGEF1, AGFG1, SLC4A2, SP2, KIAA1217, QKI, SIPA1L2, CDC42EP1, AKR1B1, RPL8, AKT1S1, SRF, DGKD, ZNF384, TMEM51, ARHGAP23, ARPC2, RUNX2, GIT1, UBFD1, HSF1, EGFR, PLEKHM2, SETD7, SRCAP, RANBP10, GPR107, FAM20C, MARK4, VEGFA, TRIR, CHPF, SRRM2, KCMF1, SNRNP200, ZNF496, DGKZ, WASF3, JUN, AGRN, CNKSR3, PRICKLE2, FBXO16, SLC5A2, CAPN1, ALMS1, GPATCH8, CKS2, CLIP2, PAICS, BNC2, KLF12, CES2, MICAL3, COASY, PEG10, CORO7-PAM16, KDM6A, ETV6, CUEDC1, PML, KIF3C, SPEN, NDUFAF3, ANXA1, LRRC41, CLPTM1, GRINA, SPC24, MAN2B2, PER1, CLCF1, TMEM127, PACS1, ACTN1, SEMA4B, AP1B1, TBC1D10B, INTS1, MKNK2, ITPR3, BRINP1, SNX32, FLNC, AGPAT1, MVP, GPX3, CORO7, KIAA1958, BLTP3A, MGAT5, TCERG1, ARHGAP1, THRA, CSF1, TTYH3, SOX12, HIVEP2, CLUH, PPRC1, RANGAP1, SEC16A, ZNF254, RAB35, LPP, ATXN1, CREBBP, ADGRG1, ATXN2L, DHCR24, GLI3, ANXA11, DESI1, MCFD2, FLG, ADH5, PRR14, MYBL2, RUSF1, PLEC, SLC46A1, SMG1, HSPH1, TCF7, RARA, GTF3C1, HMGA2, MNT, PDS5A, CSTB, TGFB1, TFAP2A, CPSF1, ELOVL1, TLE4, TRAF7, NOTCH2, ATN1, TEF, CHD9, TANC2, MAP4, MGAT4B, TMEM250, CRLS1, CLPB, ZNF106, BHLHE41, VCAN, STK24, ANKHD1-EIF4EBP3, NBL1, TTLL12, GPR108, GTF2A1, ABI2, IRX5, FXYD5, ZBTB38, CDCP1, COL27A1, NPTXR, H6PD, ITPK1, FMNL3, TNS1, KDM3B, TMEM91, CEP250, PRKCSH, MTCL2, PRKCA, PRPF40B, AUP1, SLAMF8, PEX10, BCL3, SUPT5H, ZBTB7A, MT-ND2, RGP1, PEDS1, SASH1, EIF3L, MFN2, FLII, RNF111, UBAP1, MAP3K1, PTBP1, NUFIP2, GLIS3, UBE2O, HTT, TAF10, TRAK2, SLCO4A1, LRRC59, ZNF716, GMEB2, SIRT2, ACTB, TP53BP1, STAU1, SAP130, ZDHHC8, SERPINE1, ZFHX4, KIF18B, PPP4C, MRFAP1, USP3, ENTREP2, AXL, BCOR, LDLR, TET2, AMIGO2, SHISA5, RAB43, PHC2, GNA11, CHMP1A, SLC38A10, SPTAN1, BTBD7, KIF1C, RAB11FIP3, GOT1, LTBR, RAB7A, SACK1D, PPP1R37, CD81, MYH9, MARK2, PKN1, KHNYN, ACLY, CIC, DAG1, ASXL1, RTL8C, LRP5, PCDHGB3, ANKHD1, SKI, SLC35E1, TNRC6A, GTF3C2, ZNF827, LHFPL3, TSKU, MCM2, IRF2BPL, CIZ1, B4GALT1, KIAA0040, PLCB3, ZBTB2, FADS2, PLP2, PCLO, PCDHGA11, FBRS, RCC1, DNM2, DAB2, TMEM94, FGD1, SLC35H1, NELFB, FLNA, ADGRE5, PSKH1, ACOT7, SEC61A1, TAB3, SMARCC2, RIPOR1, TLN1, P3H4, BMP2K, UBXN2B, C1RL, PLOD1, VARS1, LLGL1, CAVIN1, HIVEP1, ST3GAL2, APOL6, EIF4G3, DDOST, TBC1D14, CASKIN2, ADCY3, ERC1, NACC2, R3HDM1, TUBB3, RNF4, EWSR1, DCP1A, UCHL1, ZSWIM4, CDC42BPB, MT-CO2, PLCD3, KIAA2013, AUTS2, SP4, ACD, HSPA1B, RYBP, CDR2L, MYH10, QSER1, KLF13, SCYL1, NUP214, KDM6B, ARID1A, FAM234A, KANK2, CCDC85B, PFKFB4, BRD10, ZFP36L1, P3H2, WIZ, PRDX5, FOXK1, TJP1, MSN, CBX6, APCDD1L, PHACTR4, PPP1R26, PPARD, ENTREP3, AKT2, HGS, EP300, CCSER2, DPAGT1, TIMP2, RB1CC1, FAT1, SCRIB, SDR39U1, PPP1R18, HDLBP, RPSA, BLTP2, PTPRF, PLAGL1, OVCA2, COL9A2, PAXIP1, TNFRSF12A, TET3, HIPK3, TMEM109, TSPAN9, RXRA, ZNF503, G2E3, SCAF4, ABL1, PRDM4, SIPA1L3, GLIPR1, CEP72, TSHZ3, EVC, SORBS3, ZNF319, MAGED1, NPIPB5, CD72, PPAN-P2RY11, ACIN1, RAI1, PSMB7, AHNAK, WAC, MLLT6, VPS53, TAF6, SH3BP5L, ANKRD17, MAMLD1, JADE2, PIGT, EFNB1, NDST1, ARRB1, MT-ND4, SS18, GATAD2A, TBC1D9B, SSBP3, SNAI1, CD68, HUWE1, PRRC2A, RPSA2, PRPF8, CUX1, BHLHE40, SSH1, UBQLN4, ARPIN, TFG, SUFU, TSC22D1, CRAT, FBXO41, EIF2AK1, GOLGA7, PRKD2, ZNF207, GATAD2B, GLG1, SERINC2, SMPD4, RC3H1, VAT1, PIK3R2, ZFHX3, KIAA1671, FZR1, RAB6D, ZNF395, LATS1, PSMD2, ZNF710, DENND2B, ORAI2, USP5, PKP4, LOXL2, ERO1A, CEP170B, CLTA, ZNF394, ADAR, ITFG2, TMEM184B, CNOT3, MEGF8, TUG1, NUDCD3, SENP3, PABPC1, CYC1, SH3PXD2A, PPP1R10, TNFAIP1, WDTC1, RACK1, TGM2, CTSA, WNK1, DDX23, MARCKS, ANKS6, ZNF646, DGCR2, EIF4G1, TRIOBP, PTMS, MICAL2, SHANK2, SCRN1, CARD10, KHSRP, BCR, TTL, SETD5, NSD3, ATP1A1, ZNF714, DCUN1D1, SPNS2, FASN, RBPMS, PYGL, MTSS2, RAVER1, LDB1, NLGN2, CPNE2, BCL9, TSHZ1, SGPP2, GLIS1, MAP3K21, KIAA1143, SEC14L6, TPCN1, TAPBP, VCP, NIPBL, SAFB2, PLEKHA6, SF3A1, MED15, GOLGA2, TNFRSF1A, IRS1, LAMA5, DENND4B, CEBPD, ZBTB7B, ZNF148, NCKAP5L, BRD2, NREP, HCFC1, USP31, TRIM28, OGDH, EXOC7, SIRPA, PABPC3, IGF2BP2, LASP1, CENPO, ZNF318, EFHD2, UBE2R2, KRT80, TRIM56, ZC3H18, HIPK2, TBC1D16, RAD54L2, HAUS5, PACS2, MXRA7, CHCHD3, DCLRE1B, CRTC2, ZMYM3, COLGALT1, NEK6, CRMP1, ECE1, TAB2, FOXP1, ZNFX1, CHD7, PCDHGB2, AGAP3, STK25, FNDC3B, RER1, MBOAT7, STK40, NFAT5, MAST2, CTSD, MYC, LIN54, SPTBN1, IQSEC1, IL18BP, RC3H2, CD151, BICC1, IARS1, ADNP2, CCDC183, FN1, JCAD, CNOT12, LMNB2, GNG5B, EPN1, CHST15, CCDC6, TRIP10, RTN4, SAMD1, MUC1, HERPUD2, SNRNP70, XPO6, DYNC1H1, CCNK, POLR1E, CNOT4, HSPG2, YTHDF3, NUP98, TEKTIP1, ATP6V0C, STK35, MIDN, KCNMA1, NETO2, EIF1AD, HPS4, UQCC2, PTBP3, HECTD3, OSMR, HNRNPUL2, JUNB, IFITM3, CHD3, CELSR1, ENAH, NRSN2, TRIM25, MED13, MAPK1, WBP1L, IL4I1, BCAR1, BRD4, SAMD4B, LGALS3, CASC3, SBF1, RNF213, PNPO, MTOR, MMS19, RUSC2, TMBIM1, MEF2D, DAPK1, TCF12, ZBTB45, GSE1, RAB34, MECP2, SLC6A8, NT5DC2, PPP2R1A, PPDPF, PLXNB2, CC2D1B, SGSM2, SYNJ2, PRRC2B, PPP6R1, NSD1, AP2M1, EDF1, NCOR2, NFKBIZ, ASAP1, DVL3, YTHDF2, BCL2L1, KMT2D, NCOR1, ABCA2, LDHA, ILRUN, S100A11, KMT2B, BICRAL, COMT, SZT2, STAC, FOXM1, MBNL1, DDX54, KSR1, FTH1, CDK13, DROSHA, SMAD3, CA12, RAC2, MLLT10, DBNL, TFDP2, CDYL, DYRK1A, TOB2, PDLIM5, SIN3A, ZHX2, PRCC, SH2B3, REV1, RNF157, PCDHGA10, FGFR1, AMZ2, LUZP1, NTNG1, BMPR2, ADAM9, SH2B2, RTL8B, NCOA6, C5orf15, SLC6A6, CTSB, SLC7A1, GATD1, ARHGEF10L, MAP3K9, LRRN4, SACK1H, NCOA2, MT-CO3, CRTAP, AHR, SELENON, CERS2, NCAPD2, PRELID1, BCL9L, LRRC24, ZNF91, PRKAR2A, ZCCHC2, LRP10, TCHP, MT-ATP6, RBM33, CFL1, SLC41A1, LAPTM4A, MAU2, DRAP1, ZSWIM1, SLC43A3, PCDHGA1, ZDHHC5, SIRPB1, MACF1, AMZ1, EXOSC10, FPGS, MAP4K4, FAM193B, ZNF41, CCDC92, RAB1B, TAOK3, TIPE1, POU3F3, SLC25A23, ZDHHC12, MED1, PIAS2, PCNX1, BRD3, SPATS2L, MXD3, FOSL2, INTS5, TMEM60, MED16, ARPIN-AP3S2, AFF1, ABLIM3, NSD2, PCDHGA7, CCDC57, MICALL1, CELSR2, NUP62, SEC24D, ATP13A2, CPSF7, FSTL3, REXO1, TMEM178B, PCDHGB5, LDOC1, TSPAN14, FMNL1, ZCCHC24, CXCR5, PXN, C6orf62, ZYX, ZBTB4, AMPD2, PHC1, SEC31A, AK6, PHLDA1, CPSF6, BICD2, TRIM14, TBX15, EGR1, CCDC85C, ZNF358, TUBG1, NDRG1, B4GALT2, PEA15, CBLL1, HIP1, SMG5, DAZAP2, ZFP36L2, SLF2, SNAI2, RALY, PTPN12, KDM5C, MAP3K11, PMEPA1, MTA1, GPRC5B, ANKRD11, RAB8A, NFIX, JMJD1C, KDM4B
